Gene lists read by software from the paper's tables and supplementary files (Rummagene). Names were converted to human gene symbols, whatever the organism studied; row order is not kept.

Genes (8): ABCG1, CREB3L3, ERN1, FASN, MLXIPL, PPP1R15A, SCD, TBP
Column: 12876_2026_4616_MOESM1_ESM.pdf-0-Mouse_genes

Paper: PMC12895965
